Paper: PMC12561655
Source: Rummagene, which extracts columns of genes from supplementary tables. Genes are given as human symbols even where the study used another organism, and not in the table's order.

Column: biomedicines-13-02342.nxml-Table_2-mRNA
Genes (6): ACTB, BIRC5, FGF1, RASSF6, SERPINE1, STK4

Column: biomedicines-13-02342.nxml-Table_3-mRNA; biomedicines-13-02342.nxml-Table_4-Protein_ng_mL
Genes (5): BIRC5, FGF1, RASSF6, SERPINE1, STK4
